Paper: PMC12311799
Source: Rummagene, which extracts columns of genes from supplementary tables. Genes are given as human symbols even where the study used another organism, and not in the table's order.

Column: ALL-80-2894-s001.docx-1-Gene_Symbol
Genes (34): GCH1 ITGB2 TLR2 GDNF MAPK8 CHRM2 CD4 NTRK2 MAPK1 PTGES SLC22A5 FAAH KMT2A ALOX5 MAPK14 MAOB PTGS1 EMSY ADRB2 COMT BDKRB1 ITGAM P2RY1 NPY1R CNR1 MAPK3 CCR2 PTGES2 BDNF PTGES3 MTMR9 HTR1A MDN1 FOS
